Paper: PMC9600235
Source: Rummagene, which extracts columns of genes from supplementary tables. Genes are given as human symbols even where the study used another organism, and not in the table's order.

Column: diagnostics-12-02528.nxml--Stain
Caption: negative, including the case of TLE-1 positive BSNS. Ancillary test results are described in **Table 3**  IHC and FISH findings in incisional biopsy and resection specimensIHCSOX10SMAdesminh-caldesmonMyoD1myogeninSTAT6b-cateninCD34CKAE1/3EMATLE-1H3K27m3PAX3FISHSS18Diagnosis
Genes (8): CD34, DES, MYOG, PAX3, SMN1, SOX10, STAT6, TLE1

Column: diagnostics-12-02528.nxml--No
Genes (9): CD34, DES, MYOG, PAX3, SH3PXD2A, SMN1, SOX10, STAT6, TLE1
